Paper: PMC7512046
Gene lists read by software from the paper's tables and supplementary files (Rummagene). Names were converted to human gene symbols, whatever the organism studied; row order is not kept.

Column: BMRI2020-8925420.nxml--Name
Caption: mRNAs were confirmed. The top 20 of upregulated and downregulated genes are shown in **Table 2**  Top 40 differentially expressed mRNAs, half upregulated, half downregulatedRARRES1S100A8CORINCCL2MYH6FCN3C1orf105ETNPPLG0S2DLK1B3GALT2CD14PPP1R1ALYVE1F13A1CCDC69PTP4A3NR4A3SELENBP1SIK1
Genes (20): ACE2, AEBP1, ASPN, CCN2, CFH, COL1A1, COL1A2, ELN, FRZB, LTBP2, NAP1L3, NPPA, NPPB, ODC1, OGN, PHLDA1, POSTN, RRAS2, SFRP4, SPOCK1

Column: BMRI2020-8925420.nxml--Name_1
Genes (20): B3GALT2, C1orf105, CCDC69, CCL2, CD14, CORIN, DLK1, ETNPPL, F13A1, FCN3, G0S2, LYVE1, MYH6, NR4A3, PPP1R1A, PTP4A3, RARRES1, S100A8, SELENBP1, SIK1
